Gene lists read by software from the paper's tables and supplementary files (Rummagene). Names were converted to human gene symbols, whatever the organism studied; row order is not kept.

Genes (1044): AAK1, AASDHPPT, ABCE1, ABI3BP, ACADSB, ACAP2, ACOT11, ACTA2, ACTG2, ACTR2, ACVR2B, ADAM19, ADAMTS17, ADAMTS4, ADAMTSL4, ADCY3, ADGRG1, ADGRL2, ADGRL3, ADM, ADNP, ADORA1, AFF4, AFG1L, AGGF1, AGO3, AGRN, AHCTF1, AHI1, AHNAK2, AHR, AKAP9, AKR1C1, AKR1C8, AKT3, ALG13, ALMS1, ANAPC13, ANGPT1, ANK1, ANKHD1, ANKIB1, ANKRD1, ANKRD12, ANKRD17, ANKRD50, ANKRD52, ANLN, ANO1, AP1G1, AP3B1, AP4E1, APC, AQR, ARFGEF1, ARG1, ARHGAP42, ARHGAP5, ARHGEF12, ARID2, ARID4A, ARID5A, ARK2C, ARL14EP, ARL5B, ARMC8, ARRB1, ASCC3, ASH1L, ASPG, ASPN, ASTN1, ASXL2, ATAD2, ATAD2B, ATF2, ATF6, ATG2B, ATG9B, ATL1, ATM, ATOSA, ATP11B, ATP11C, ATP2B1, ATP8B3, ATR, ATRX, B3GALT1, BBX, BCL2L1, BCLAF1, BDP1, BEND5, BHLHE40, BHLHE41, BIRC6, BLM, BLTP1, BLTP3B, BLVRB, BMPR1A, BMPR2, BNIP3, BOD1L1, BPTF, BRD10, BTAF1, BTBD7, BTBD8, C2CD5, CA12, CA9, CAB39, CABP1, CACNA1C, CACNA2D1, CADPS, CALD1, CAMK2N2, CAMKV, CAPRIN2, CASKIN1, CASP8AP2, CBX6, CCAR1, CCDC14, CCDC186, CCDC191, CCDC25, CCDC62, CCDC66, CCDC91, CCL2, CCNG2, CCNH, CCNL1, CCNT2, CCP110, CCPG1, CCSER2, CD2AP, CD59, CDA, CDC14B, CDC27, CDC42BPA, CDK14, CENPC, CEP112, CEP126, CEP162, CEP170, CEP19, CEP41, CEP63, CEP83, CEP95, CERS6, CES1, CFD, CGNL1, CH25H, CHD1, CHIC1, CHM, CHMP2B, CHRNA3, CHST4, CIART, CIBAR1, CIP2A, CKAP2L, CKAP5, CLASP2, CLIP1, CLOCK, CNN1, CNOT1, CNOT2, CNOT4, CNST, CNTNAP1, COBLL1, COL12A1, COL15A1, COL26A1, COPS2, COXFA4L2, CPEB3, CPEB4, CPXM1, CREB1, CRYBG3, CSF1, CSPG5, CTSL, CTSV, CTSZ, CTTNBP2NL, CUL3, CUL4B, CUL5, CWC22, CWC27, CXCL16, DBT, DCAF10, DCBLD2, DCLRE1C, DCPS, DDHD2, DDR2, DDX6, DDX60, DENND10, DENND4A, DENND4C, DENND5B, DENND6A, DGKH, DHCR24, DHRS1, DHRS9, DHX29, DHX36, DHX57, DIAPH2, DICER1, DIPK1A, DIS3, DMXL1, DMXL2, DNAI3, DNAJB4, DNAJC10, DNAJC13, DNAJC6, DNM1L, DOCK4, DOP1A, DPP8, DTWD1, DYNC1I2, DYSF, E2F5, ECE2, ECEL1, ECM1, ECPAS, EDEM3, EDIL3, EFNB2, EGLN3, EHBP1, EIF2AK2, EIF2AK4, EIF3A, EIF4G2, EIF4G3, EIF5B, ELK4, EMC2, EMG1, EMILIN1, EML4, EML6, EMSY, ENGASE, ENKUR, ENO2, ENO3, EPAS1, EPC2, EPDR1, EPHA10, EPHA3, ERBIN, ERCC6, ERCC6L2, ERFE, ERGIC2, ERO1A, ESCO1, ESRP2, ETAA1, ETV1, EXOC5, EXOC6, FADS2, FAM110B, FAM114A1, FAM135A, FAM162A, FAM171B, FAM199X, FAM3D, FAP, FAR1, FAS, FAT4, FBXL17, FBXO16, FCHO2, FDPS, FER, FERMT2, FGD4, FGF11, FGF7, FGFR1OP2, FILIP1L, FNBP1L, FOCAD, FRG1, FRMPD3, FRS2, FRYL, FXYD6, G2E3, GABBR2, GABPA, GABRA2, GATA3, GBE1, GCC2, GCFC2, GCLC, GFM2, GFRA1, GLCCI1, GLIPR1, GLIS3, GMPS, GNA14, GNAQ, GNB4, GNG12, GNPDA2, GPALPP1, GPATCH2, GPBP1, GPX8, GSR, GTF2H1, GTF3C3, GTSF1, GULP1, GXYLT1, GYS1, HAGH, HAUS6, HBS1L, HEATR5B, HECTD1, HECW2, HELB, HERC6, HGF, HIPK1, HIVEP2, HK1, HK2, HLTF, HLX, HMCN1, HMG20A, HOOK3, HOXA3, HSP90B1, HSPA4, HSPA4L, HTR2A, HUWE1, HVCN1, IBTK, ICAM3, ICE2, IDE, IFI44L, IFIT3, IFT81, IGF1, IGFBP4, IKZF5, IL11, IL13RA1, IL17D, IL1R1, IL4R, IL6ST, IMPACT, INO80D, INPP5F, INSIG2, INTS12, INTS13, INTS6, IPMK, IPO8, IQGAP1, IQUB, ISLR2, ISM1, ITGB3, ITGB4, ITGB8, ITPR2, ITSN2, IWS1, JAG2, JAKMIP3, JMJD1C, KAT2B, KBTBD3, KCNJ2, KCNMA1, KCNQ2, KIAA0586, KIF12, KIF1B, KIF21A, KIF3A, KIF5B, KIT, KLF12, KLHL20, KLHL7, KLK13, KMT2E, KMT5B, KPNA3, KRIT1, KSR1, KTN1, LACC1, LAMA3, LAPTM4B, LARP4, LATS1, LCORL, LDB3, LGALS3, LIN9, LIPG, LMBRD2, LMO7, LNPEP, LOXL2, LOXL4, LPP, LRCH2, LRIF1, LRP11, LRP2, LRP6, LRP8, LRPPRC, LRRK2, LTN1, LUC7L3, LYPD6, LYSMD3, LYST, MAK16, MALT1, MAN1A2, MAP3K2, MAP3K20, MAP3K6, MAP4K3, MAP7D3, MAPDA, MAPK6, MAPK8, MATR3, MBD4, MBD5, MBNL1, MBNL2, MBTPS2, MCAM, MCTP2, MECOM, MED14, MEDAG, MEF2C, MEIS1, METAP2, METTL14, MFAP2, MFAP3L, MGA, MGAM2, MGLL, MICU3, MIER1, MINPP1, MKLN1, MLANA, MMD, MMP16, MMP17, MOB1A, MOB1B, MON2, MOSPD2, MPDZ, MPHOSPH9, MRAS, MRPL1, MS4A10, MSANTD4, MSH3, MT1A, MTF2, MTMR9, MTREX, MTSS1, MXI1, MYCBP2, MYL9, MYO5A, MYO9A, MYSM1, N4BP2, N4BP2L1, N4BP2L2, NAA15, NAA25, NAALADL2, NBEA, NBN, NCKAP1, NCOA1, NCOA2, NCOA7, NDRG1, NDRG2, NDUFA3, NEBL, NEDD1, NEDD9, NEK1, NEMF, NEXN, NF1, NFAT5, NFE2L2, NFIA, NFIB, NFXL1, NHS, NIN, NINJ1, NIPBL, NKD1, NKTR, NLRP6, NMD3, NMNAT3, NOC3L, NOCT, NOP58, NOVA1, NOX4, NOXRED1, NPHP3, NPHS2, NPR1, NQO1, NR1D2, NREP, NRIP1, NSD3, NSRP1, NT5C2, NUAK2, NUDT12, NUFIP2, OGFRL1, OPA1, OPHN1, ORC3, ORC4, OSBPL8, OSBPL9, OTUD6B, OXR1, P2RX7, P2RY6, P3H2, P4HA1, PALS1, PAPLN, PAPOLA, PAPOLG, PARD3B, PARVB, PAWR, PBRM1, PBX1, PBX4, PCBP3, PCM1, PDE1A, PDE4C, PDE5A, PDK1, PELI1, PFDN1, PFKFB3, PGAP1, PGM2, PHC3, PHF14, PHF20L1, PHF3, PHLDB2, PHTF2, PIBF1, PICALM, PIK3C2B, PIK3C3, PIK3CA, PIKFYVE, PIR, PITPNC1, PJA2, PLA2G4A, PLAG1, PLAGL1, PLCB1, PLCB4, PLEKHA5, PLEKHH2, PLEKHN1, PLPPR1, PLPPR2, PLS3, PLXDC2, PMS1, PNPT1, PODNL1, PODXL2, POLM, POLR3G, POU2F1, PPHLN1, PPIG, PPIP5K2, PPL, PPM1K, PPP1R12A, PPP1R15A, PPP1R3B, PPP2R2C, PPP4R3B, PRDM8, PRDX6, PRELP, PREPL, PRIMA1, PRKAA1, PRKD1, PRKD3, PRPF40A, PRRC2C, PRRX1, PSIP1, PSMD12, PSME4, PTAR1, PTGDR2, PTGS1, PTGS2, PTPN11, PTPN4, PUM3, PURA, PUS3, PUS7L, PWWP3B, QSER1, RAB30, RAB3IL1, RABGAP1L, RAD17, RALGAPA1, RALGAPB, RALYL, RAMP3, RANBP6, RAPGEF6, RAPGEFL1, RASGRF2, RASSF7, RASSF8, RBBP6, RBL1, RBM12B, RBM25, RBM26, RBM27, RBM41, RBMS1, RC3H1, RC3H2, RCOR3, RECQL, REEP1, RELCH, REM1, RESF1, REV3L, RFC1, RFESD, RFX3, RGS22, RGS4, RHOT1, RIC8B, RIF1, RLIM, RMI1, RND2, RND3, RNF144B, RNF168, RNF19B, RNF24, RNF38, RNGTT, RNPC3, ROBO1, ROCK1, ROCK2, RPAP3, RPGRIP1L, RPS6KA3, RPS6KB1, RRAD, RRM2B, RRP7A, RSBN1L, RSF1, RSPO1, RSPRY1, RSRC2, RTKN2, SASS6, SATB2, SBF2, SCAF11, SCAI, SCAPER, SCFD1, SCUBE3, SEC16B, SEC62, SECISBP2L, SEMA3C, SEMA3D, SEMA3F, SEMA6D, SENP5, SENP6, SENP7, SEPSECS, SERPINE1, SESTD1, SETD2, SETD7, SETDB2, SETX, SFPQ, SFRP4, SGPP2, SH2B2, SH3BGRL, SH3D19, SHANK3, SHPRH, SIRT1, SKIC3, SKIL, SLAIN2, SLC12A5, SLC17A7, SLC25A21, SLC25A22, SLC25A30, SLC2A1, SLC2A3, SLC35A3, SLC43A2, SLC6A17, SLC7A4, SLK, SLMAP, SLTM, SMAD5, SMARCA2, SMARCA5, SMARCAD1, SMC3, SMC5, SMC6, SMCHD1, SMG1, SMIM1, SNCB, SNED1, SNTA1, SNX13, SNX16, SOS1, SOS2, SPEN, SPG11, SPHK1, SPICE1, SQLE, SREK1, SREK1IP1, SRR, SS18, ST3GAL2, ST3GAL5, ST8SIA5, STAG2, STAG3, STAM2, STAU2, STC1, STC2, STEAP2, STK3, STK36, STK38, STK38L, STXBP4, STXBP5, STXBP6, SULF2, SULT1A3, SUPT16H, SUPT20H, SUSD4, SUZ12, SVEP1, SVIL, SYNE1, SYNE2, SYNPO2, TAB2, TAB3, TAF1, TAOK1, TAOK3, TASOR, TAX1BP1, TBC1D15, TBC1D23, TBC1D31, TBC1D32, TBCK, TBX4, TCF12, TEAD1, TENT2, TENT4B, TERF1, TET1, TFRC, TGFB2, THOC1, THOC2, THRB, THUMPD1, THY1, TIA1, TICRR, TMEM106A, TMEM245, TMEM45A, TMEM67, TMEM68, TMF1, TMOD1, TMPRSS7, TMTC3, TNKS, TNPO1, TNRC6A, TOMM34, TOP2B, TPPP3, TPR, TRAK2, TRAPPC8, TRDMT1, TRIB2, TRIM2, TRIM24, TRIM33, TRIM65, TRIM9, TRIP11, TRIQK, TRMT13, TRPA1, TRPM7, TRPS1, TRUB1, TSNAX, TSPAN11, TSPOAP1, TTBK2, TTC14, TTC3, TTLL7, TUT4, TUT7, TWF1, TXNRD1, U2SURP, UACA, UAP1, UBA5, UBA6, UBN2, UBR1, UBR5, UBXN7, UFL1, UFM1, UGGT1, UGGT2, UNC45B, UPP1, USF3, USO1, USP1, USP15, USP16, USP25, USP34, USP38, USP45, USP47, USP53, USP8, USP9X, UTRN, VDAC3, VEGFA, VMA22, VPS13A, VPS13B, VPS13C, VPS26A, VPS54, VWA1, VWA8, WAC, WAPL, WASHC4, WASHC5, WDR12, WDR75, WFDC1, WNT5A, WRN, WWC1, WWP1, XPA, XPR1, XRN1, YES1, YME1L1, YTHDC1, YTHDC2, YTHDF3, ZBED5, ZBTB10, ZBTB20, ZBTB35, ZBTB37, ZBTB38, ZBTB6, ZBTB8A, ZC2HC1A, ZC3H11A, ZC3H13, ZCCHC2, ZDBF2, ZDHHC17, ZEB1, ZEB2, ZFC3H1, ZFP62, ZFP91, ZFR, ZFR2, ZFX, ZHX1, ZMAT3, ZMYM1, ZMYM4, ZMYM6, ZNF10, ZNF106, ZNF146, ZNF148, ZNF181, ZNF182, ZNF184, ZNF197, ZNF25, ZNF260, ZNF280C, ZNF280D, ZNF318, ZNF322, ZNF33B, ZNF354A, ZNF37A, ZNF395, ZNF473, ZNF484, ZNF507, ZNF514, ZNF518A, ZNF567, ZNF570, ZNF583, ZNF638, ZNF644, ZNF674, ZNF770, ZNF800, ZRANB3, ZUP1
Column: Table_4.XLS-Sheet2-Unnamed_1
Caption: Alternatively spliced DEGs between normoxic (21% O2, TN and LN) and hypoxic (2% O2, TL and LL) groups  Click here for additional data file

Genes (1997): AAGAB, AAK1, ABCA3, ABCA7, ABCB7, ABCC5, ABCF1, ABHD11, ABHD14A, ABI1, ABI2, ABTB1, ACACA, ACAD8, ACAD9, ACBD4, ACBD5, ACIN1, ACOX1, ACOX3, ACSF2, ACSL4, ACTR3B, ACTR6, ACVR2B, ACYP1, ADAMTS17, ADAMTSL4, ADAMTSL5, ADCK5, ADCY3, ADCY7, ADCY9, ADD3, ADGRB2, ADGRE5, ADGRL2, ADPGK, AFDN, AFF1, AFF4, AGBL2, AGBL5, AGFG1, AGPAT4, AGTPBP1, AHCYL2, AHRR, AIF1, AIFM2, AIMP2, AIPL1, AKAP3, AKAP6, AKAP7, AKAP9, AKNA, AKT1S1, AKTIP, ALCAM, ALDH16A1, ALKAL2, ALKBH6, ALS2, ALYREF, AMDHD2, ANAPC1, ANAPC15, ANAPC7, ANKIB1, ANKRD11, ANKRD13B, ANKRD13D, ANKRD17, ANKRD24, ANKRD27, ANKRD42, ANKRD44, ANKRD50, ANKS1B, ANKS6, ANO1, AP1S2, AP2A2, AP3D1, AP4B1, AP5S1, AP5Z1, APBB2, APBB3, APLP1, APOM, APRT, AREL1, ARFGAP1, ARFIP1, ARHGAP18, ARHGAP28, ARHGAP5, ARHGAP9, ARHGEF1, ARHGEF10L, ARHGEF11, ARHGEF19, ARHGEF2, ARHGEF25, ARID1A, ARID1B, ARIH2, ARL16, ARL4A, ARL6, ARL6IP1, ARL6IP4, ARMC7, ARMC9, ARMCX1, ARMCX2, ARMCX4, ARNT, ARNT2, ARRB2, ARRDC1, ASB1, ASB15, ASH2L, ASIC1, ASPSCR1, ASRGL1, ASTN2, ATF6, ATF6B, ATF7IP2, ATG101, ATG13, ATG2B, ATG7, ATG9A, ATL2, ATM, ATN1, ATOSA, ATP10D, ATP13A2, ATP4A, ATP5PD, ATP5PF, ATP6V0A1, ATRN, ATRX, ATXN2, ATXN2L, ATXN3, ATXN7L1, ATXN7L3, AURKA, AZIN1, B3GAT3, B3GNT3, B4GALT3, BACE2, BAHD1, BAIAP2, BAIAP3, BATF2, BAZ1B, BAZ2A, BBS9, BCL2L1, BCL9, BCLAF1, BCOR, BDP1, BEND6, BEND7, BET1L, BFAR, BHLHE41, BICC1, BICD1, BIVM, BLTP1, BMAL1, BMF, BMPR1B, BOC, BOD1L1, BORCS6, BORCS8, BRAT1, BRCA1, BRD1, BRD9, BRMS1L, BRPF1, BRSK2, BSCL2, BTBD19, BUB1, BUB3, C1QTNF1, C1RL, C2CD2L, C5AR2, CA11, CAB39L, CACNA1D, CACNA1G, CACNA1H, CACNA2D1, CACNA2D2, CADPS2, CALCB, CALD1, CALN1, CALU, CAMSAP1, CAMSAP3, CAMTA1, CAMTA2, CAP1, CAPN10, CAPRIN2, CAPS2, CARD10, CARD11, CARD9, CARMIL1, CASD1, CAST, CASTOR1, CBARP, CBFA2T2, CBFA2T3, CBLL1, CBX2, CBX7, CC2D1A, CC2D1B, CCBE1, CCDC102A, CCDC107, CCDC117, CCDC138, CCDC167, CCDC18, CCDC191, CCDC61, CCDC62, CCDC66, CCDC82, CCDC85C, CCHCR1, CCN4, CCNB3, CCNH, CCNJ, CCNL2, CCNQ, CCNT2, CCP110, CCSER2, CD151, CD19, CD247, CD2BP2, CD55, CD74, CD83, CD99L2, CDC14A, CDC25A, CDC25B, CDC26, CDC27, CDC37, CDC42BPB, CDC42SE2, CDC45, CDC7, CDCA3, CDCA7L, CDH18, CDK12, CDK15, CDK16, CDK20, CDK8, CDKAL1, CDKN3, CEACAM1, CELF1, CELF2, CENPE, CENPK, CENPP, CENPX, CEP104, CEP152, CEP164, CEP170, CEP170B, CEP19, CEP250, CEP44, CEP55, CEP83, CEP89, CEP95, CFAP100, CFAP119, CFAP69, CFAP92, CFH, CGNL1, CHD1L, CHD3, CHD4, CHD5, CHD7, CHD8, CHERP, CHRD, CHRDL1, CHTF18, CHTOP, CIDEA, CIP2A, CIRBP, CIT, CKAP2, CKAP5, CLASP2, CLCN2, CLDN9, CLEC11A, CLEC2D, CLHC1, CLINT1, CLIP3, CLK2, CLMP, CLN3, CLOCK, CLPB, CLTB, CLUH, CLYBL, CMC1, CMC2, CNBP, CNDP2, CNNM3, CNOT1, CNOT10, CNOT3, CNOT6, CNOT7, CNPY3, CNTLN, COASY, COG1, COL12A1, COL14A1, COL18A1, COL8A1, COMMD7, COPA, COPS2, CPAP, CPEB3, CPED1, CPLANE2, CPSF4, CPSF6, CRACR2B, CREB3L3, CREB5, CREG1, CREM, CRIP2, CRLF1, CRTAC1, CRTC3, CRY1, CSAD, CSF1, CSNK1G3, CSPP1, CTBP1, CTDSP1, CTDSPL2, CTNNB1, CTNND1, CTSF, CUTC, CUX1, CWF19L1, CXCL12, CYB561, DAP3, DAZAP1, DBF4, DBNL, DCAF11, DCAF17, DCAF8, DCAKD, DCK, DCLK2, DDHD2, DDX11, DDX19B, DDX20, DDX25, DDX3X, DDX46, DEAF1, DECR2, DEF8, DENND6A, DENND6B, DEPDC5, DEPTOR, DESI2, DGCR2, DGCR6L, DGKA, DGKZ, DGUOK, DHRS1, DHX37, DHX9, DIAPH1, DIP2A, DIPK1B, DLC1, DLG1, DLG4, DLGAP1, DLL1, DLX4, DMAC2L, DMPK, DMXL1, DMXL2, DNAH6, DNAI7, DNAJB2, DNAJB6, DNM1, DNM2, DNMT1, DNMT3L, DOCK10, DOCK6, DOCK9, DOT1L, DPF1, DPP3, DPP9, DPY19L1, DPY19L4, DRAM2, DRC12, DRC3, DRD3, DSN1, DTNA, DTNB, DTX3, DVL1, DYNC2I1, DYRK1A, DYRK1B, DZIP1L, DZIP3, E2F3, E2F5, E2F8, EBF1, EBF3, EBF4, ECH1, ECHDC2, ECM1, ECM2, EDA, EDEM3, EEF1AKMT2, EEF1D, EFCAB11, EFCAB8, EFNA4, EFR3B, EGFL7, EHBP1, EHBP1L1, EHD2, EHMT1, EIF2AK1, EIF2AK4, EIF2B2, EIF3L, EIF4E2, EIF4ENIF1, EIF4G1, EIF4G3, EIF5B, ELF2, ELMO2, ELMOD3, ELN, ELOF1, EMC2, EML3, EMP2, EMSY, ENAH, ENGASE, ENOX1, ENOX2, ENTPD5, ENTPD6, ENTREP3, EP400, EPB41, EPB41L1, EPB41L3, EPB41L5, EPC1, EPHA3, EPHB2, EPN2, EPS15L1, ERBIN, ERCC6L2, ERICH1, ERMARD, ETV4, EVA1C, EVI5, EVI5L, EWSR1, EXD2, EXD3, EXO1, EYA1, EZH2, FAAH2, FAM111B, FAM135A, FAM13C, FAM171A2, FAM184A, FAM204A, FAM219A, FAM221B, FAM222B, FAM234A, FAM3D, FAM50A, FAM76B, FANCA, FANCB, FARP2, FBRSL1, FBXL4, FBXL6, FBXO10, FBXO16, FBXO21, FBXO25, FBXO38, FBXO41, FBXO6, FBXO7, FBXW10B, FBXW4, FBXW8, FCER2, FCHSD1, FDXR, FGD6, FGF7, FGFR3, FGR, FHOD1, FIP1L1, FKBP1B, FKBP5, FKBP7, FKBP8, FLII, FLNA, FLOT1, FLOT2, FLYWCH1, FMNL3, FMR1, FNDC5, FOLR1, FOXF1, FOXK2, FOXP1, FOXRED1, FRYL, FSIP1, FTSJ1, FUBP1, FUBP3, FUS, FXYD5, FXYD6, FYTTD1, GABBR1, GABPB1, GABRE, GAL3ST1, GAMT, GANC, GAREM1, GAS2L3, GATA3, GATA4, GATA5, GATA6, GATAD2A, GATAD2B, GBGT1, GEMIN2, GEMIN5, GEMIN6, GGNBP2, GGT7, GID8, GIGYF1, GIGYF2, GIMAP7, GIT2, GLCCI1, GLI1, GLS, GLT8D2, GLYR1, GMEB1, GMFB, GMNN, GMPPA, GNAS, GNAT1, GNAZ, GNB1, GNB3, GNE, GNG10, GNPTAB, GNPTG, GOLGA7, GON4L, GORAB, GP9, GPALPP1, GPANK1, GPAT3, GPKOW, GPM6B, GPR155, GPR85, GPRASP3, GPS1, GPX8, GRAMD1C, GRAMD2A, GRIK5, GRIP1, GRIP2, GRIPAP1, GRK2, GRK4, GRK6, GSE1, GSPT1, GSTZ1, GTF2H3, GTF2I, GTF3C1, GTF3C6, GUCD1, GULP1, GYG2, H6PD, HAGH, HAUS3, HAX1, HCST, HDAC10, HDAC4, HDAC5, HDAC9, HDGFL2, HDHD3, HDLBP, HECTD1, HECTD4, HELQ, HELZ, HEMGN, HEPACAM2, HERC1, HERC2, HERC6, HERPUD1, HESX1, HEXD, HEXIM2, HGF, HHLA2, HINT2, HIPK1, HIPK2, HIPK3, HLF, HLTF, HMBOX1, HMBS, HMG20B, HMGA1, HMMR, HNF1B, HNRNPC, HNRNPDL, HNRNPF, HNRNPH1, HNRNPK, HNRNPM, HNRNPR, HOOK2, HOXA3, HOXB8, HOXD8, HP1BP3, HPS4, HSD11B1, HSD11B1L, HSD3B1, HSDL1, HSF1, HSF2BP, HSPG2, HUWE1, HYI, HYKK, HYOU1, IBTK, ICE2, IDNK, IFFO1, IFNAR1, IFNAR2, IFT140, IFT20, IFT46, IGF1R, IGF2, IGF2BP1, IKBKE, IKBKG, IKZF2, IKZF4, IL15RA, IL16, IL18, IL18R1, IL1A, IL1R1, IL33, IL4R, ILF3, ILK, IMMT, IMPA1, ING4, INO80D, INPP5J, INPP5K, INSR, INTS1, INTS10, INTS11, INTS13, IRF2, IRF7, ISLR, IST1, ITGA10, ITGA11, ITGAL, ITGAV, ITGB6, IWS1, JADE3, JAKMIP3, JMJD1C, JMJD4, JPT1, KANK2, KAT2A, KATNAL2, KBTBD3, KCNAB2, KCNC4, KCNE1, KCNH2, KCNQ2, KCNT2, KCTD10, KCTD15, KCTD16, KCTD17, KCTD6, KDM1B, KDM2A, KDM2B, KDM5C, KHK, KIAA0513, KIAA0825, KIAA1549L, KIDINS220, KIF12, KIF13A, KIF15, KIF18B, KIF1B, KIF20A, KIF20B, KIF3C, KIF4A, KIFC1, KIFC2, KIFC3, KIRREL1, KLC2, KLC4, KLF8, KLHL17, KLHL18, KLHL8, KMT2A, KMT2C, KMT2E, KNSTRN, KRABD3, KRCC1, KREMEN1, KRIT1, KRT80, KSR1, L2HGDH, L3MBTL2, L3MBTL3, LARP1B, LARP4, LARP4B, LDB2, LDLRAD3, LDLRAP1, LENG8, LENG9, LETM1, LIG3, LIMA1, LIMS2, LIN37, LINS1, LIPG, LMBRD2, LMNA, LMO7, LOXL4, LRBA, LRCH3, LRCH4, LRIF1, LRP10, LRP2BP, LRP3, LRP5, LRRC31, LRRC45, LRRC51, LRRCC1, LTBP2, LTBP3, LUC7L, LUC7L3, LY6G6F, LYRM1, LYRM7, LYSMD4, LYST, MACROH2A1, MADD, MAF, MAGI1, MAN2A2, MAN2C1, MAP2, MAP2K3, MAP4, MAP4K3, MAP4K4, MAP7, MAP7D1, MAP7D3, MAP9, MAPK7, MAPK8, MAPK8IP3, MAPK9, MARK1, MARK3, MARS2, MAST3, MAST4, MASTL, MATR3, MAVS, MBD1, MBD3, MBD5, MBIP, MBNL1, MBNL2, MBOAT1, MBTD1, MCAM, MCM10, MCOLN1, MCRIP1, MCTP2, MCU, MDC1, MDFI, MDFIC, MECOM, MED1, MED13L, MED16, MEF2A, MEF2C, MEF2D, MEGF8, MEI1, MEIS2, METTL21A, METTL4, METTL6, METTL9, MFAP2, MFAP3L, MFN2, MGAT1, MGAT5, MIB2, MICAL1, MICAL3, MICALL2, MIDN, MIER1, MIER2, MINDY2, MINDY3, MINK1, MITF, MKI67, MKLN1, MKNK2, MLF2, MLLT10, MLST8, MLYCD, MMP23B, MMS22L, MNMIP1, MOK, MORC2, MPHOSPH9, MPND, MPPE1, MRPL1, MRPL28, MRPL4, MRPL55, MRPS10, MRPS11, MRPS18C, MRPS23, MRTFB, MS4A10, MSH5, MSI2, MST1R, MTA1, MTCP1, MTF1, MTFR1L, MTG1, MTHFR, MTHFSD, MTR, MTRF1, MTRR, MTSS1, MTSS2, MUTYH, MXD3, MXRA7, MYCBP2, MYLK, MYLK4, MYO19, MYO1D, MYO9A, MYSM1, MZF1, NAA15, NAB1, NADK, NAGPA, NAT9, NBEA, NBEAL2, NCAM1, NCDN, NCK2, NCKAP1, NCLN, NCOA4, NCOA6, NCOA7, NDE1, NDRG4, NDUFB3, NDUFS2, NDUFS7, NEIL1, NEK1, NEK3, NELFCD, NEMF, NEO1, NEURL1B, NFAT5, NFE2L1, NFIX, NFKB2, NFRKB, NFXL1, NFYA, NFYC, NID1, NIF3L1, NIPAL3, NISCH, NKTR, NLRP6, NME3, NOC2L, NOLC1, NOP2, NOP58, NOX4, NOXO1, NPAS1, NPDC1, NPHP1, NPHP3, NPR2, NPR3, NPRL3, NPTN, NQO2, NR1H2, NR2C1, NR4A2, NR6A1, NRAP, NRBP1, NREP, NRF1, NRP1, NSD2, NSD3, NSMCE2, NT5C, NTHL1, NTMT2, NUCKS1, NUDT16L1, NUDT22, NUDT4, NUDT7, NUMB, NUMBL, NUP153, NUP188, NUP88, NUSAP1, NYAP1, OAZ2, OBSCN, ODAD1, ODAD4, ODF2, OGFRL1, OGT, OIP5, OLFML2B, OPTN, ORC1, ORC3, ORC6, OSBPL2, OSBPL8, OSCP1, OSER1, OSGEPL1, OSMR, OSR2, OTUD5, OTUD7B, OXNAD1, P2RX5, P2RX6, P3H1, PABIR2, PACS2, PAF1, PAFAH2, PALB2, PALS1, PAM, PAN2, PAN3, PAPOLA, PAQR3, PAQR6, PARD3B, PARD6A, PARP14, PAX2, PAX3, PBLD, PBRM1, PCBP2, PCBP3, PCBP4, PCDH17, PCDH19, PCF11, PCGF2, PCGF3, PCIF1, PCM1, PCNX1, PCNX3, PCSK6, PCYT1A, PDCD10, PDCD6IP, PDE1A, PDE8B, PDE9A, PDF, PDLIM5, PDLIM7, PDPR, PDS5B, PEMT, PER3, PEX10, PFN2, PGAM2, PGAM5, PGAP6, PGGHG, PGS1, PHC2, PHC3, PHF1, PHF10, PHF11, PHF2, PHF20, PHF20L1, PHF21A, PHF24, PHF6, PHIP, PHKA2, PHLDB1, PHOSPHO1, PHRF1, PHTF1, PIAS2, PICALM, PIDD1, PIEZO1, PIGQ, PIGZ, PIKFYVE, PITRM1, PJA1, PKD1, PKDCC, PKM, PKP4, PLA2G6, PLAGL1, PLBD2, PLCD3, PLCG1, PLEKHA6, PLEKHB2, PLEKHD1, PLEKHM1, PLIN3, PLSCR3, PNKP, PNPLA7, PNPLA8, POC1A, POC5, POGLUT1, POGZ, POLA2, POLD2, POLDIP3, POLR3G, POLR3GL, POLRMT, POMGNT1, POMT1, POU6F1, PPCDC, PPFIA4, PPIE, PPIG, PPIL2, PPIP5K2, PPL, PPM1J, PPM1K, PPOX, PPP1R12B, PPP1R12C, PPP1R13B, PPP1R15A, PPP1R16A, PPP1R21, PPP1R35, PPP3CB, PPP4R1, PPP4R4, PPP6R2, PPP6R3, PRC1, PRCP, PRDM8, PREPL, PRICKLE1, PRIMPOL, PRKAB1, PRKAG1, PRKAG2, PRKCD, PRKCG, PRKD3, PRKDC, PRKX, PRMT7, PRMT9, PROM1, PRPF4, PRPF40A, PRPF40B, PRR3, PRR5, PRRC2B, PRRC2C, PRSS22, PRSS27, PRTG, PRXL2A, PRXL2B, PRXL2C, PSAP, PSD2, PSEN2, PSMC5, PSRC1, PSTPIP1, PTBP2, PTCD2, PTGES3L, PTK2B, PTN, PTPDC1, PTPN11, PTPN12, PTPN22, PTPN3, PTPN4, PTPRE, PTPRG, PTPRK, PTTG1, PUF60, PUM1, PUSL1, PWWP2A, PWWP3B, PXDN, PXK, PYCR2, PYROXD2, QKI, QSOX2, QTGAL, QTMAN, R3HDM1, R3HDM2, RAB11FIP5, RAB34, RAB40B, RAB4A, RAB4B, RAB9A, RABEP1, RABEP2, RABGEF1, RABL2B, RAD23A, RAD52, RADIL, RALGAPB, RALGDS, RALGPS1, RALY, RANBP3, RAP1GDS1, RAP2C, RAPGEFL1, RARRES2, RASAL2, RASGRF2, RASGRP3, RASL10B, RASL12, RASSF1, RASSF8, RB1, RBBP5, RBBP7, RBBP8, RBCK1, RBFOX2, RBL1, RBM10, RBM12, RBM22, RBM23, RBM26, RBM3, RBM39, RBM42, RBM44, RBM45, RBM6, RBM8A, RBMS1, RBMX, RBPMS2, RC3H1, RC3H2, RCBTB1, RCBTB2, RCC1, RCE1, RCN2, RDH11, RECQL4, REEP2, REM1, REPS1, RETREG2, REV1, REV3L, REXO1, RFC1, RFWD3, RGS17, RGS19, RHBDD2, RHBDF1, RHOF, RIC1, RIC3, RIC8A, RIGI, RIMKLB, RIOX2, RIPOR1, RITA1, RMDN1, RNASEH2B, RNF10, RNF111, RNF122, RNF123, RNF146, RNF157, RNF19B, RNF212, RNF216, RNF223, RNF25, RNF32, RNF4, RNF44, RNPC3, ROBO1, ROGDI, RPAP3, RPE, RPGR, RPL13A, RPL34, RPP21, RPRD2, RPS14, RPS19, RPS6KA3, RPS6KB2, RPUSD3, RRAS2, RRBP1, RRP1B, RSRC2, RSRP1, RTEL1, RTN4, RTTN, RUFY3, RUMY1, RUNDC3A, RUVBL2, RWDD4, RXRB, S100A13, S100A5, S100PBP, SAAL1, SAFB, SAMD11, SAMD4B, SAP130, SART1, SART3, SASS6, SBNO1, SCAF4, SCAF8, SCAMP5, SCAP, SCARF1, SCG5, SCMH1, SCML1, SCRN3, SCYL1, SCYL2, SDAD1, SDCBP, SEC16A, SEC16B, SEC22C, SEC24B, SEC31A, SEC31B, SEC61G, SECISBP2, SEMA3B, SEMA3F, SEMA4C, SEMA6D, SENP2, SENP6, SEPTIN11, SEPTIN3, SEPTIN8, SERBP1, SETDB1, SETDB2, SF3B1, SF3B2, SFSWAP, SFXN2, SGO2, SGSM2, SGTA, SH2B3, SH2D5, SH3GL1, SH3GL3, SH3RF1, SHANK3, SHARPIN, SHC1, SHISA5, SIK2, SIPA1, SIRAL1, SIRAL2, SIRT7, SLC16A2, SLC16A3, SLC16A5, SLC1A4, SLC22A17, SLC22A5, SLC23A2, SLC25A13, SLC25A27, SLC25A29, SLC25A39, SLC26A6, SLC29A1, SLC29A2, SLC29A4, SLC2A4RG, SLC33A2, SLC34A3, SLC35A2, SLC35D4, SLC37A4, SLC38A12, SLC38A5, SLC38A9, SLC39A14, SLC39A3, SLC41A3, SLC45A4, SLC49A3, SLC4A11, SLC52A2, SLC68A1, SLC7A4, SLC8A3, SLC9D1, SLITRK2, SLTM, SLX9, SMAD7, SMAP1, SMAP2, SMARCA1, SMARCA4, SMARCC2, SMG1, SMG7, SMIM11, SMOC1, SMOC2, SMURF1, SMYD4, SNAPC1, SNAPC4, SNAPIN, SNRPN, SNX11, SNX13, SNX4, SORBS1, SORBS2, SORL1, SORT1, SOX5, SOX6, SPA17, SPICE1, SPIDR, SPNS2, SPOPL, SPP1, SPSB3, SRBD1, SRC, SREK1, SRGAP2, SRP19, SRPK3, SRRM1, SRRM2, SRSF10, SRSF5, SSBP1, SSBP2, SSBP4, SSH3, SSX2IP, ST6GALNAC2, STAC2, STAG3, STAM2, STARD10, STARD8, STAT5B, STAT6, STAU1, STAU2, STIL, STING1, STK11IP, STK25, STN1, STOML1, STRA6, STRN3, STRN4, STX3, STX5, SUGP2, SULF1, SUMF2, SUN2, SUOX, SUPT20H, SYCE1L, SYCE2, SYCP2, SYNCRIP, SYNE2, SYNGR1, SYNJ1, SYNRG, SYT11, SYT17, SYT3, SYT5, SYTL2, TAB1, TADA1, TAF1, TAF1B, TAF1D, TAF5L, TAGLN2, TANC2, TANGO2, TARBP1, TARBP2, TASOR, TATDN1, TATDN3, TBC1D30, TBC1D7, TBKBP1, TBP, TCEA1, TCEAL4, TCEANC, TCF12, TCF19, TCF3, TCF4, TCF7, TCF7L2, TCFL5, TCTN1, TCTN2, TCTN3, TECR, TELO2, TENM3, TENT2, TENT4B, TFCP2, TFDP2, TFE3, TFG, TGFA, TGFB1, TGFB1I1, TGFB2, TGFBR1, TGFBR3, TGFBR3L, THOC2, TIA1, TIAL1, TJAP1, TLCD2, TLE2, TLE4, TM9SF4, TMC6, TMCO6, TMEM120B, TMEM125, TMEM126A, TMEM131, TMEM134, TMEM143, TMEM144, TMEM145, TMEM150A, TMEM161B, TMEM183A, TMEM184A, TMEM208, TMEM216, TMEM259, TMEM266, TMEM53, TMEM54, TMEM59, TMEM59L, TMEM63A, TMEM67, TMEM8B, TMEM94, TMLHE, TNFRSF25, TNIK, TNK2, TNNT1, TNPO2, TNRC6A, TOGARAM1, TOMM34, TOP1MT, TOPBP1, TOR1AIP2, TOX3, TP53INP2, TP73, TPM1, TPM2, TPM3, TPR, TPX2, TRAF3IP2, TRAIP, TRAM1, TRAPPC11, TRAPPC13, TRAPPC4, TRAPPC8, TRERF1, TREX2, TRIM2, TRIM28, TRIM41, TRIM59, TRIM9, TRIP12, TRIQK, TRIT1, TRMT10A, TRMT6, TROAP, TRPC4AP, TRPT1, TRPV2, TRRAP, TRUB1, TSC2, TSEN34, TSGA10, TSNARE1, TSPAN5, TSPYL2, TSSK4, TSTD2, TTC13, TTC14, TTC31, TTC38, TTLL1, TTLL3, TTLL7, TTYH1, TTYH3, TUBGCP5, TUSC3, TUT4, TXNDC16, TYROBP, U2AF1L4, UAP1, UBA52, UBALD2, UBAP2, UBAP2L, UBE2I, UBE3A, UBE3B, UBN1, UBOX5, UBR2, UBR5, UBXN11, UBXN6, UBXN8, UCKL1, UEVLD, UIMC1, ULK2, ULK3, ULK4, UNC13D, UNC79, UNKL, UROS, USF3, USP16, USP19, USP24, USP28, USP3, USP33, USP45, USP48, USP54, USP9X, UTRN, UVSSA, UXS1, VARS2, VASN, VASP, VAV2, VCL, VCP, VEGFB, VEPH1, VEZF1, VEZT, VPS11, VPS13B, VPS13D, VPS18, VPS33A, VPS33B, VPS4A, VPS54, VPS9D1, VRK1, VSIG10, VSIR, VWA5A, WAC, WAPL, WASF3, WASHC3, WDR13, WDR18, WDR24, WDR25, WDR33, WDR37, WDR4, WDR45, WDR45B, WDR46, WDR47, WDR53, WDR62, WDR70, WDR90, WDTC1, WFDC1, WFDC3, WIPI2, WIZ, WNK2, WRN, WWP1, XPC, XPNPEP3, XPO4, XRCC1, XRCC3, XRCC6, YAF2, YBX2, YEATS2, YIPF2, YIPF5, YOD1, YTHDC1, YTHDC2, ZBED5, ZBTB17, ZBTB20, ZBTB25, ZBTB37, ZBTB44, ZC2HC1A, ZC3H11A, ZC3H13, ZC3HAV1, ZCCHC8, ZDBF2, ZDHHC23, ZDHHC5, ZDHHC6, ZDHHC8, ZFAND6, ZFHX4, ZFP1, ZFP14, ZFP90, ZFP91, ZFPL1, ZFR2, ZFYVE27, ZKSCAN5, ZKSCAN7, ZMAT3, ZMIZ2, ZMYM1, ZMYM3, ZMYND11, ZNF133, ZNF135, ZNF140, ZNF142, ZNF143, ZNF169, ZNF181, ZNF182, ZNF2, ZNF200, ZNF205, ZNF207, ZNF212, ZNF236, ZNF239, ZNF260, ZNF280C, ZNF282, ZNF286A, ZNF317, ZNF318, ZNF32, ZNF333, ZNF335, ZNF346, ZNF391, ZNF408, ZNF438, ZNF445, ZNF446, ZNF45, ZNF462, ZNF470, ZNF484, ZNF496, ZNF512, ZNF514, ZNF518A, ZNF566, ZNF583, ZNF584, ZNF609, ZNF638, ZNF644, ZNF662, ZNF664, ZNF667, ZNF687, ZNF692, ZNF697, ZNF7, ZNF764, ZNF792, ZNF821, ZNF862, ZNHIT3, ZSCAN12, ZSCAN20, ZSWIM8, ZZZ3
Column: Table_2.XLS-A3SS-Unnamed_2
Caption: The SE events corresponding to genes were identified  Click here for additional data file

Paper: PMC9523697 (part 1 of 3)
